Paper: PMC8080560
Gene lists read by software from the paper's tables and supplementary files (Rummagene). Names were converted to human gene symbols, whatever the organism studied; row order is not kept.

Column: 12276_2020_Article_508.nxml--Receptors
Caption: progression and cell proliferation. A non-exhaustive list of these proteins is listed in Table **1**  Non-exhaustive list of CRLs, receptors and their substrates involved in cell cycle progressionSKP2NIPAFBXO4 FBXW8 FBXO25 β-TrCP FBXO31 SKP2FBXL2FBXW7β-TrCPCyclin FFBXO31 SKP2DIA2SLMBFBXL4?FBXL2, 7FBXO31LRR1ZYG11A/BZYG11BLLRR1 (Xenopus)Ad12 E4orf6FEM1BAF250VHLRhoBTB3KEAP1KLHL18KLHL21KLHL22KLHDC5DCAF11 CDT2CDT2VrpBPDCAF7RBBP7DDB2WDR23RepID/ RBBP7SPSB1ASB7SMU1FBXW8
Genes (24): FBXL4, DCAF7, ZC3HC1, FBXW7, ZER1, DCAF11, RBBP7, VHL, SPSB1, KLHL21, LRR1, KEAP1, SMU1, DTL, DDB2, KLHL18, KLHL22, FBXW8, SKP2, FBXL2, FBXO31, KLHL42, ASB7, ARID1A
